Paper: PMC12198394
Gene lists read by software from the paper's tables and supplementary files (Rummagene). Names were converted to human gene symbols, whatever the organism studied; row order is not kept.

Column: 41467_2025_60061_MOESM4_ESM.xlsx-Fig3g_TuftvsTipECs-GENE
Genes (397): ABCG2 ABHD17A ACADVL ACAP2 ACER2 ACP2 ACSL5 ACTB ACTN1 ADAM10 ADGRL2 ADGRL4 ADH1A ADH5 ADM ALDOA AMOT ANGPT2 ANK2 ANKRD13C ANKRD37 ANO6 ANXA5 ANXA6 AOX1 APEH APLN APLNR APLP2 APOD APOLD1 APPBP2 AQP1 ARHGAP18 ARHGDIA ARL15 ARL6IP1 ARMC10 ATG3 ATP5IF1 ATP6V1A ATP8B1 ATXN7L3 AUP1 AUTS2 BACE2 BAHD1 BASP1 BGN BLMH BMP15 BPGM BSG CAB39 CACNA1A CAMSAP1 CANX CAPN5 CASP2 CCAR2 CCDC9 CD82 CDC42 CDC42EP3 CFB CFH CHCHD2 CHN2 CHST1 CIBAR1 CLCN6 CLPTM1 CLU CMBL COL18A1 COL23A1 COL4A1 COMMD7 COX19 COX6B1 CPE CPED1 CPOX CSAD CSF2RB CSNK1G3 CSRP1 CTHRC1 CTR9 CTSA CTSB CTSH CTSL CWC15 CWF19L1 CYB561D1 DDX6 DHX36 DKK2 DMTF1 DNASE1L2 DOK4 DQX1 DUS2 DUSP22 DYRK1B ECM1 EEF2 EFNB2 ELOVL7 EML1 EMP1 ENG ENO1 ENTPD1 EOGT EPAS1 EPM2AIP1 ETS2 EXOC1 EXOC6B EXOSC4 F2R FAHD1 FAM110A FAM167B FAS FBRSL1 FBXO38 FCSK FKBP14 FLI1 FLOT1 FLT3LG FN1 FOXP1 FSCN1 FXYD6 GAB2 GALNS GAS6 GATAD2A GBF1 GBP4 GEM GHR GIMAP5 GKAP1 GLTP GNE GNG11 GPCPD1 GPR82 GPX3 HADHA HBEGF HDAC4 HDAC9 HERC1 HEY1 HEY2 HIF1A HMOX1 HNRNPA0 HNRNPH3 HTRA1 HTRA3 ICAM1 ID1 ID2 ID3 IFITM3 IL15RA ILF3 INSR ITGA4 ITGA9 ITGB1 ITIH5 ITM2A ITM2B JARID2 JKAMP JUNB KALRN KBTBD11 KLF10 KLHDC10 KMT2A LAMA4 LAMB1 LAMC1 LBX2 LCP2 LENG8 LIMS1 LIMS2 LMBR1 LRRC58 LRSAM1 LUZP1 LXN LZTS2 M6PR MAL MCM5 MERTK MFN2 MFSD8 MIF MIF4GD MLH3 MLLT3 MMP2 MMRN2 MNDA MPG MRPL27 MRPL55 MRPS6 MRPS9 MRTFA MSMO1 MVD MYH10 MYLK MYO10 N4BP3 NAMPT NBL1 NBN NCAPD2 NDUFAB1 NDUFAF5 NDUFB6 NET1 NFE2L1 NFX1 NIBAN1 NID2 NIF3L1 NKD1 NLK NMI NPNT NPR3 NR1D2 NR1I4 NSD1 NSUN3 NT5C3A NTAN1 OAZ2 OSBPL1A OSBPL3 OSGEP OSMR P4HA1 PABPC1 PACS2 PAPSS1 PAQR5 PDCD11 PDGFB PEX13 PGRMC1 PHACTR4 PHLDB2 PICALM PIGQ PIK3R3 PIP4P1 PITPNM2 PKM PLCG2 PLEKHO1 PLPP1 PLTP POGLUT1 PPM1E PPM1F PPOX PPP1R8 PRCP PRKAR2A PRNP PRRG3 PSMA2 PSMB2 PSMB9 PTCD3 PTN PTPN1 PXDN RABGAP1L RDH10 RGCC RIMS2 RNF152 RNF167 ROBO1 RPL38 RSAD1 RTCB SAT1 SBNO2 SDK1 SEC61A1 SERPINE1 SERPINE2 SERPINH1 SGMS1 SH3BP5 SIAH1 SIGIRR SIRPA SIX3 SLC12A2 SLC15A4 SLC16A9 SLC2A1 SLC35F2 SLC35F5 SLC38A3 SLC3A2 SLC40A1 SLC48A1 SLC6A6 SLC7A1 SLF1 SMAD1 SMAD6 SMAGP SMARCA5 SNAP47 SNRNP35 SNRNP70 SOX4 SP5 SPARCL1 SREBF2 STING1 SYNJ2BP TACC2 TAMALIN TAX1BP1 TBC1D12 TBC1D23 TBX1 TEAD2 TFIP11 TFPI THOC7 TIMM22 TIMM50 TMED3 TMEFF1 TMEM11 TMEM37 TMSB10 TMSB4X TNFRSF19 TNRC6B TOR4A TOX TPGS2 TPI1 TPM4 TPX2 TRIB2 TRIL TRIM39 TSC22D1 TSC22D2 TSPO TTC21B TUB UQCRFS1 USP12 USP24 USP54 UTP11 VAPA VPS11 VPS13D VWF WDR74 WIPI1 YEATS4 ZCCHC7 ZFHX3 ZFP36L1 ZHX1 ZKSCAN3 ZMYND11 ZNF568 ZZZ3

Column: 41467_2025_60061_MOESM4_ESM.xlsx-FigS5h_RTqPCR-Experiment_20241121anli_Selected_Filter_SYBR_Green_I_HRM_Dye_465-510
Genes (7): JPT1 KRAS LZTR1 PSMB4 PTPN11 SPTA1 SPTB
